Paper: PMC9922305 (part 2 of 2)
Source: Rummagene, which extracts columns of genes from supplementary tables. Genes are given as human symbols even where the study used another organism, and not in the table's order.

Column: 41467_2023_36439_MOESM8_ESM.xlsx-Fig_7d-COAD-gene_b
Genes (470): ACKR1, ACKR3, ACKR4, ACVR2B, ADCYAP1R1, ADGRE5, ADGRG3, ADGRG5, ADGRV1, ADM, ADM2, ADRB2, AGER, AGTR1, AGTR2, AIMP1, ALB, ALCAM, ALK, ALOX5AP, AMH, ANGPT1, ANGPT4, ANTXR1, APLN, APLNR, APP, AREG, ARF1, ASGR1, AVPR1A, AVPR2, AXL, BAG6, BDKRB1, BDNF, BMP2, BMP3, BMP4, BMP5, BMP6, BMP7, BMP8A, BMPR1A, BST2, BTC, C3AR1, C5AR1, C5AR2, CADM1, CADM4, CALCR, CAMP, CCKBR, CCL11, CCL13, CCL14, CCL15, CCL17, CCL18, CCL19, CCL2, CCL20, CCL23, CCL26, CCL27, CCL28, CCL3, CCL3L3, CCL4, CCL4L2, CCL5, CCL7, CCL8, CCR1, CCR10, CCR2, CCR3, CCR4, CCR5, CCR7, CCR8, CCR9, CD177, CD1D, CD200R1, CD209, CD22, CD226, CD24, CD244, CD274, CD34, CD38, CD40LG, CD44, CD47, CD58, CD70, CD80, CD83, CD86, CD96, CEACAM1, CEACAM5, CEACAM6, CEACAM8, CELSR2, CELSR3, CKLF, CLCF1, CLEC2D, CLEC4M, CNR2, CNTF, COLEC12, COPA, CR2, CRHR2, CRIPTO, CSF1, CSF1R, CSF2, CSF3, CSF3R, CX3CL1, CXCL12, CXCL16, CXCL5, CXCL6, CXCL9, CXCR1, CXCR2, CXCR3, CXCR4, CXCR5, DAG1, DDR1, DLK1, DLL3, DLL4, DPP4, DSC1, DSC2, DSC3, DSG2, EDA2R, EDAR, EDNRA, EFNA3, EFNA4, EFNA5, EFNB1, EFNB2, EFNB3, EGF, EGFR, ENHO, ENTPD1, EPB41L1, EPGN, EPHA1, EPHA2, EPHA3, EPHA4, EPHA5, EPHA6, EPHA7, EPHA8, EPHB1, EPHB2, EPHB3, EPHB4, EPOR, ERBB3, ERBB4, ESAM, F11R, FAM3B, FAM3C, FAS, FASLG, FCRL4, FGF23, FGF3, FGF5, FGF7, FGF8, FGF9, FGFR1, FGFR2, FGFR3, FGFR4, FGFRL1, FLT1, FLT3LG, FLT4, FPR1, FPR2, FPR3, FZD1, FZD10, FZD2, FZD3, FZD4, FZD5, FZD8, GAL, GALR1, GAS6, GCG, GCGR, GDF10, GDF11, GDF3, GDF5, GDF6, GDF7, GDNF, GHR, GHRHR, GHRL, GLG1, GPHA2, GPI, GPR35, GPRC5B, GPRC5D, GRIN2B, GRIN2C, GRN, GUCA2A, GUCA2B, HAVCR2, HBEGF, HCRTR1, HCRTR2, HEBP1, HGF, HLA-E, HRH1, HRH4, ICOS, IDE, IGF1R, IGF2R, IGFLR1, IL10, IL11, IL13, IL13RA2, IL15, IL15RA, IL16, IL17A, IL17C, IL17F, IL18, IL19, IL1A, IL1B, IL1RAPL1, IL1RN, IL2, IL20, IL21, IL22, IL24, IL26, IL33, IL34, IL36G, IL36RN, IL37, IL4, IL5, IL6, IL7, INHBA, INHBB, INHBE, INSL3, INSL5, ITGAL, JAG1, JAG2, JAM3, KDR, KIR2DL1, KIR2DL3, KIR3DL1, KIR3DL2, KISS1R, KITLG, KL, KLRC1, KLRC2, KLRF1, KLRG1, KLRK1, L1CAM, LCK, LDLR, LEPR, LGR4, LGR6, LIF, LILRB1, LILRB2, LILRB4, LRP1, LSR, LTB, LTBR, MARCO, MC1R, MC2R, MC4R, MCHR1, MET, MICA, MICB, MIF, MRC1, MRC2, MS4A4A, MST1R, MSTN, NAMPT, NCAM1, NCR3LG1, NETO2, NGFR, NMUR1, NMUR2, NODAL, NOTCH1, NOTCH2, NOTCH3, NOTCH4, NPPC, NPR1, NPR2, NPR3, NPY1R, NPY5R, NRG1, NRG4, NTF3, NTF4, NTRK1, NTRK2, NTRK3, NTS, OGN, OSM, OSTN, OXTR, P2RY6, PDCD1LG2, PDGFC, PDGFD, PDGFRA, PDGFRB, PGF, PILRA, PLAUR, PLXNB3, PLXND1, PRL, PRLHR, PRLR, PROK2, PROKR1, PSAP, PTGER4, PTH1R, PTH2R, PTN, PTPRK, PTPRR, PTPRS, PTPRZ1, QRFPR, RAET1E, RAET1G, RAET1L, RARRES2, RIPK1, ROR1, ROR2, RPS19, RSPO1, RSPO2, RSPO3, RSPO4, RXFP1, SCGB3A1, SELE, SELL, SELPLG, SEMA3A, SEMA3C, SEMA3F, SEMA4C, SEMA4D, SEMA4G, SEMA6D, SEMA7A, SIGLEC1, SIGLEC10, SIRPA, SIRPG, SLAMF1, SLC1A5, SLC7A1, SLURP1, SMO, SORL1, SORT1, SPN, SST, SSTR1, TEK, TGFA, TGFB1, TGFBR3, TIGIT, TMEM219, TNF, TNFRSF10D, TNFRSF11A, TNFRSF12A, TNFRSF14, TNFRSF17, TNFRSF18, TNFRSF1A, TNFRSF1B, TNFRSF25, TNFRSF4, TNFRSF9, TNFSF10, TNFSF11, TNFSF13, TNFSF13B, TNFSF8, TNFSF9, TYRO3, UCN2, UCN3, ULBP1, ULBP2, VEGFA, VEGFB, VEGFC, VIPR1, VIPR2, VSTM1, WNT11, WNT2, WNT3, WNT3A, WNT4, WNT5A, WNT5B, WNT7A, XCL1, XCL2, XPR1, YARS1

Column: 41467_2023_36439_MOESM8_ESM.xlsx-Fig_7d-OV-gene_a
Genes (465): ACE2, ACKR1, ACKR2, ACKR3, ACVR2A, ADCYAP1, ADGRG5, ADGRL1, ADGRV1, ADIPOQ, ADORA1, ADORA2A, ADORA2B, ADORA3, ADRB2, AGRP, AGT, ALOX5, ANGPT2, ANXA1, APELA, APLNR, APP, ARTN, ASGR2, AVP, AXL, BDNF, BMP2, BMP7, BMP8B, BTC, BTLA, C3, C5, C5AR1, CADM1, CADM3, CALCA, CALCB, CALCR, CCK, CCL1, CCL11, CCL16, CCL19, CCL2, CCL21, CCL22, CCL25, CCL3, CCL3L3, CCL4, CCL5, CCL7, CCL8, CCN6, CCR1, CCR10, CCR2, CCR3, CCR4, CCR5, CCR6, CCR7, CCR8, CCRL2, CD160, CD1D, CD2, CD200, CD27, CD28, CD40, CD40LG, CD44, CD46, CD47, CD48, CD52, CD55, CD6, CD70, CD72, CD74, CD80, CD8A, CD99, CDH1, CEACAM1, CEACAM5, CEACAM6, CER1, CGA, CHRNA7, CLEC2B, CMKLR1, CMKLR2, CNR2, COL10A1, COL11A1, COL11A2, COL12A1, COL13A1, COL14A1, COL15A1, COL16A1, COL17A1, COL18A1, COL19A1, COL1A1, COL1A2, COL20A1, COL21A1, COL22A1, COL24A1, COL26A1, COL27A1, COL28A1, COL2A1, COL3A1, COL4A1, COL4A2, COL4A3, COL4A4, COL4A5, COL4A6, COL5A1, COL5A2, COL5A3, COL6A1, COL6A2, COL6A3, COL6A5, COL6A6, COL7A1, COL8A1, COL8A2, COL9A1, COL9A2, COL9A3, COPA, CORT, CRH, CRHR2, CRLF2, CRTAM, CSF1, CSF1R, CSF2, CSF3, CSPG4, CTLA4, CX3CR1, CXADR, CXCL1, CXCL10, CXCL11, CXCL12, CXCL13, CXCL17, CXCL2, CXCL3, CXCL5, CXCL8, CXCR1, CXCR2, CXCR3, CXCR6, DLK1, DLL1, DLL3, DLL4, DPP4, DSC1, DSC2, DSG2, EDA, EDN2, EFNA1, EFNA2, EFNA3, EFNA4, EFNA5, EFNB2, EGF, EGFR, EPHA1, EPHA2, EPHA3, EPHA4, EPHA8, EPHB1, EPHB2, EPHB3, EPHB4, EPHB6, EPO, EPOR, ERBB3, ERBB4, EREG, ESAM, F10, F11R, F2, FAM3C, FAS, FBN1, FCER2, FCGR2A, FFAR2, FGF1, FGF10, FGF17, FGF18, FGF19, FGF2, FGF3, FGF5, FGF7, FGFR1, FGFR2, FGFR3, FGFR4, FLT1, FLT3, FLT4, FN1, FPR2, FPR3, FZD6, FZD7, FZD9, GAL, GALR1, GALR2, GCG, GDF11, GDF9, GDNF, GH1, GH2, GHRH, GHRHR, GIP, GLP2R, GLRA2, GP1BA, GPHA2, GPR19, GPR37, GPR37L1, GPR42, GPR75, GRIN2A, GRIN2B, GRIN2D, GRN, GRP, GUCY2C, HCRT, HGF, HLA-A, HLA-B, HLA-C, HLA-DPA1, HLA-DPB1, HLA-DQB2, HLA-DRB1, HLA-E, HLA-F, HLA-G, IAPP, ICAM1, ICAM2, ICAM3, ICAM4, ICOSLG, IDE, IFNE, IFNG, IFNL1, IGF1, IGF2, IGFL2, IGFL3, IL13, IL15, IL16, IL1B, IL37, IL4, IL6, INHA, INHBE, INSL3, JAG1, JAM2, JAM3, KDR, KIR2DL3, KISS1, KIT, KLRB1, KLRF2, KLRG2, KNG1, L1CAM, LAIR1, LAMA3, LAMC1, LAMP1, LEFTY1, LEFTY2, LEP, LGALS9, LGR4, LGR5, LHB, LILRA4, LRP5, LRP6, LTA, LTBR, MADCAM1, MDK, MERTK, MET, MIF, MMP2, MST1, MSTN, NAMPT, NCAM1, NCR3, NGF, NGFR, NMU, NOTCH1, NOTCH2, NOTCH3, NOTCH4, NPPA, NPPB, NPR1, NPR2, NPR3, NRG1, NRG2, NRG3, NRP1, NRP2, NRTN, NTF3, NTF4, NTRK1, NTSR1, OMD, OXT, PDCD1, PDGFA, PDGFB, PDGFRA, PDGFRB, PECAM1, PF4, PGRMC2, PLA2G2A, PLAUR, PLD2, PLG, PLXNB1, PLXNB2, PLXNC1, PMCH, PODXL, POMC, PPBP, PPY, PRL, PROS1, PSPN, PTGER3, PTGIR, PTHLH, PTN, PTPRC, PVR, PYY, QRFP, RLN1, RLN2, ROS1, RSPO1, RSPO2, RSPO3, RSPO4, RXFP4, RYK, SAA1, SCGB3A1, SCT, SELE, SELL, SELP, SEMA3E, SEMA4A, SEMA7A, SIRPA, SPN, SPP1, SSTR1, TBXA2R, TEK, TFF1, TFRC, TG, TGFB1, TGFB2, TGFB3, THBS1, THY1, TIMP1, TNC, TNF, TNFRSF10A, TNFRSF10B, TNFRSF10C, TNFRSF11B, TNFRSF13B, TNFRSF13C, TNFRSF17, TNFRSF1A, TNFRSF1B, TNFRSF8, TNFSF10, TNFSF11, TNFSF12, TNFSF13, TNFSF14, TNFSF15, TNFSF18, TNFSF4, TNFSF9, TSLP, TYRO3, UCN, VCAM1, VEGFA, VGF, VIP, VSTM1, VTN, VWF, WNT2, WNT2B, WNT3, WNT3A, WNT4, WNT5A, WNT7A, WNT7B, XCL1, XCR1

Column: 41467_2023_36439_MOESM8_ESM.xlsx-Fig_7d-OV-gene_b
Genes (466): ACKR1, ACKR3, ACKR4, ACVR2B, ADCYAP1R1, ADGRE5, ADGRG3, ADGRG5, ADGRV1, ADIPOQ, ADM, ADM2, ADRB2, AGTR1, AGTR2, AIMP1, ALB, ALCAM, ALK, ALOX5AP, AMH, ANGPT1, ANGPT4, ANTXR1, APLN, APLNR, APP, AREG, ARF1, ASGR1, AVPR1A, AVPR2, AXL, BAG6, BDKRB1, BDNF, BMP2, BMP3, BMP4, BMP5, BMP6, BMP7, BMPR1A, BST2, BTC, C3AR1, C5AR1, C5AR2, CADM1, CADM4, CALCR, CAMP, CCKBR, CCL11, CCL13, CCL14, CCL15, CCL17, CCL18, CCL19, CCL2, CCL20, CCL23, CCL26, CCL27, CCL28, CCL3, CCL3L3, CCL4, CCL4L2, CCL5, CCL7, CCL8, CCR1, CCR10, CCR2, CCR3, CCR4, CCR5, CCR7, CCR8, CCR9, CD177, CD1D, CD200R1, CD209, CD22, CD226, CD24, CD244, CD274, CD34, CD38, CD40LG, CD44, CD47, CD58, CD70, CD80, CD83, CD86, CD96, CEACAM1, CEACAM5, CEACAM6, CELSR2, CELSR3, CKLF, CLCF1, CLEC2A, CLEC2D, CLEC4M, CNR2, CNTF, COLEC12, COPA, CR2, CRHR2, CRIPTO, CSF1, CSF1R, CSF2, CSF3, CSF3R, CX3CL1, CXCL12, CXCL16, CXCL5, CXCL6, CXCL9, CXCR1, CXCR2, CXCR3, CXCR4, CXCR5, DAG1, DLK1, DLL3, DLL4, DPP4, DSC3, DSG2, EDA2R, EDAR, EDNRA, EFNA3, EFNA4, EFNA5, EFNB1, EFNB2, EFNB3, EGF, EGFR, ENHO, ENTPD1, EPB41L1, EPGN, EPHA1, EPHA2, EPHA3, EPHA4, EPHA5, EPHA6, EPHA7, EPHA8, EPHB1, EPHB2, EPHB3, EPHB4, EPOR, ERBB3, ERBB4, ESAM, F11R, FAM3B, FAM3C, FAS, FASLG, FCRL4, FGF23, FGF3, FGF5, FGF7, FGF8, FGF9, FGFR1, FGFR2, FGFR3, FGFR4, FGFRL1, FLT1, FLT3LG, FLT4, FPR1, FPR2, FPR3, FSHR, FZD1, FZD10, FZD2, FZD3, FZD4, FZD5, FZD8, GAL, GALP, GALR1, GAS6, GCG, GCGR, GDF10, GDF11, GDF3, GDF5, GDF6, GDF7, GDNF, GHR, GHRHR, GHRL, GLG1, GPHA2, GPI, GPR35, GPRC5B, GRIN2B, GRIN2C, GRN, GRPR, GUCA2A, GUCA2B, HAVCR2, HBEGF, HCRTR2, HEBP1, HGF, HLA-E, HRH1, HRH4, ICOS, IDE, IGF1R, IGF2R, IGFLR1, IL10, IL11, IL13, IL13RA2, IL15, IL15RA, IL16, IL17A, IL17C, IL17F, IL18, IL19, IL1A, IL1B, IL1RAPL1, IL1RN, IL2, IL20, IL21, IL22, IL24, IL26, IL33, IL34, IL37, IL4, IL5, IL6, IL7, INHBA, INHBB, INHBE, INSL3, INSL5, ITGAL, JAG1, JAG2, JAM3, KDR, KIR2DL1, KIR2DL3, KIR3DL1, KIR3DL2, KISS1R, KITLG, KL, KLRC1, KLRC2, KLRF1, KLRG1, KLRK1, L1CAM, LCK, LDLR, LEPR, LGR4, LGR6, LHCGR, LIF, LILRB1, LILRB2, LILRB4, LRP1, LSR, LTB, LTBR, MARCO, MC1R, MC2R, MC4R, MCHR1, MET, MICA, MICB, MIF, MRC1, MRC2, MS4A4A, MST1R, MSTN, NAMPT, NCAM1, NCR3LG1, NETO2, NGFR, NMUR1, NODAL, NOTCH1, NOTCH2, NOTCH3, NOTCH4, NPPB, NPPC, NPR1, NPR2, NPR3, NPY1R, NPY2R, NPY5R, NRG1, NRG4, NTF3, NTF4, NTRK1, NTRK2, NTRK3, NTS, OGN, OSM, OSTN, OXTR, P2RY6, PDCD1LG2, PDGFC, PDGFD, PDGFRA, PDGFRB, PGF, PILRA, PLAUR, PLXND1, PRL, PRLHR, PRLR, PSAP, PTGER4, PTH1R, PTH2R, PTN, PTPRK, PTPRR, PTPRS, PTPRZ1, QRFPR, RAET1E, RAET1G, RAET1L, RARRES2, RIPK1, ROR1, ROR2, RPS19, RSPO1, RSPO2, RSPO3, RSPO4, RXFP1, SCGB3A1, SCTR, SELE, SELL, SELPLG, SEMA3A, SEMA3C, SEMA3F, SEMA4C, SEMA4D, SEMA4G, SEMA6D, SEMA7A, SIGLEC1, SIGLEC10, SIRPA, SIRPG, SLAMF1, SLC1A5, SLC7A1, SLURP1, SMO, SORL1, SORT1, SPN, SST, SSTR1, TEK, TGFA, TGFB1, TGFBR3, TIGIT, TMEM219, TNF, TNFRSF10D, TNFRSF11A, TNFRSF12A, TNFRSF14, TNFRSF17, TNFRSF18, TNFRSF1A, TNFRSF1B, TNFRSF25, TNFRSF4, TNFRSF9, TNFSF10, TNFSF11, TNFSF13, TNFSF13B, TNFSF8, TNFSF9, TYRO3, UCN2, UCN3, ULBP1, ULBP2, ULBP3, VEGFA, VEGFB, VEGFC, VIPR1, VIPR2, VSTM1, WNT11, WNT2, WNT3, WNT3A, WNT4, WNT5A, WNT5B, WNT7A, XCL1, XCL2, XPR1, YARS1

Column: 41467_2023_36439_MOESM8_ESM.xlsx-Supplementary_Fig_1c_d-Unnamed_0
Genes (31): CDH1, CDH13, CDH2, CRB3, DSP, FN1, FOXC2, GSC, ITGA5, ITGA6, ITGB6, LAMA3, LAMC2, MMP1, MMP10, MMP2, MMP3, MMP9, OCLN, P4HA2, PDPN, SERPINE1, SNAI1, SNAI2, TGFBI, TNC, TWIST1, TWIST2, VIM, ZEB1, ZEB2

Column: 41467_2023_36439_MOESM8_ESM.xlsx-Supplementary_Fig_5-Gene; 41467_2023_36439_MOESM5_ESM.xlsx-LASSO_MARKERS-Gene
Caption: have been previously linked with cell migration, invasion and EMT, such as RB1, VHL, ERBB**2**  Supplementary Data 2
Genes (60): ABI1, APC, ARHGAP26, ARID1A, BAP1, BTG1, CD209, CDC73, CDKN2A, CHIC2, CTNNB1, DEK, ECT2L, ELK4, ELL, EPAS1, ERBB2, ERBB3, ERCC3, ETV6, EWSR1, FGFR3, FLT4, FNBP1, FOXO3, GPHN, HRAS, IKZF3, KDM5C, KLF6, LMO1, MED12, MN1, MSH2, NCKIPSD, NTRK3, OR2T8, PIK3CA, PPP6C, PRDM1, RAF1, RB1, RGPD3, RHOA, SETD2, SLC45A3, SMAD4, SMC1A, SUFU, TFG, TFPT, TGFBR2, TMPRSS2, TP63, TRIM24, UBR5, VHL, ZEB1, ZNRF3, ZRSR2

Column: 41467_2023_36439_MOESM8_ESM.xlsx-Supplementary_Fig_6b-Var2
Genes (9): APC, ARID1A, DEK, LMO1, MN1, PIK3CA, PRDM1, UBR5, ZRSR2

Column: 41467_2023_36439_MOESM8_ESM.xlsx-Supplementary_Fig_6c-Var2
Genes (21): APC, ARID1A, DEK, ECT2L, EPAS1, ERCC3, FLT4, FOXO3, GPHN, LMO1, MN1, PIK3CA, PPP6C, PRDM1, RGPD3, RHOA, SMC1A, TMPRSS2, TP63, UBR5, ZRSR2

Column: 41467_2023_36439_MOESM8_ESM.xlsx-Supplementary_Fig_6e-variable
Genes (24): APC, ARHGAP26, ARID1A, DEK, ECT2L, ELL, EPAS1, ERCC3, FLT4, FOXO3, GPHN, KDM5C, LMO1, MN1, PIK3CA, PPP6C, PRDM1, RGPD3, RHOA, SMC1A, TMPRSS2, TP63, UBR5, ZRSR2

Column: 41467_2023_36439_MOESM8_ESM.xlsx-Supplementary_Fig_6f-variable
Genes (12): CHIC2, ETV6, EWSR1, HRAS, MED12, NTRK3, OR2T8, RB1, SMAD4, TFPT, TRIM24, VHL

Column: 41467_2023_36439_MOESM6_ESM.xlsx-Sheet1-Gene_Symbol
Caption: a significant enrichment of our candidate genes among the siRNA hits from Koedoot et al.4**3**  Supplementary Data 3
Genes (63): AFF4, AKAP9, AKT1, ARID2, BCOR, CBFB, CDH1, CDK12, CIC, CLTCL1, CNOT3, COX6C, CTCF, ELF3, ELK4, ERBB4, ERCC3, HNF1A, HRAS, HSP90AB1, IDH1, JAK3, KAT6B, KEAP1, KIF5B, KNSTRN, KRAS, LCP1, LIFR, LMO2, MAP3K1, MAPK1, MDM4, MGMT, NCOR1, NF1, NOTCH1, NSD1, PIERCE2, PIK3R1, POU5F1, PRRX1, PTCH1, PTEN, QKI, SDHD, SEPTIN5, SETBP1, SMAD2, SPEN, STK11, TBL1XR1, TCF7L2, TFPT, TGFBR2, TLX3, TMEM127, TSC2, VHL, WT1, ZFHX3, ZNF429, ZNRF3
